Paper: PMC9820179
Source: Rummagene, which extracts columns of genes from supplementary tables. Genes are given as human symbols even where the study used another organism, and not in the table's order.

Column: ijms-24-00221.nxml--Genes
Genes (8): CYP1A1 IL10 IL15 IL2RG IL7 ITGAE TJP1 TNF
